Source: Rummagene, which extracts columns of genes from supplementary tables. Genes are given as human symbols even where the study used another organism, and not in the table's order.

Genes (37): ACAD10, ACAD11, ACOT7, ACOT8, ACOT9, ACSL1, ACSL3, ACSL4, ACSL5, ACSL6, ACSM3, ALDH1B1, ALOX5AP, AQP7, CEL, CPT1A, CYP1B1, ECH1, ECI1, ECI2, ENO2, ENO3, FAAH, GABARAPL1, GLUL, IL4I1, LGALS1, MECR, MLYCD, MMAA, NSDHL, PDHB, PRKAB2, PTGDS, SCP2, TDO2, UBE2L6
Column: DataSheet_1.docx-0-Symbol
Caption: genes with three ccRCC cohorts, and finally obtained 291 genes for follow-up studies ( **Supplementary Figure 1**)  Click here for additional data file

Genes (37): ACOT1, ACOT4, ACOT6, ADH4, ADH5, ADH6, ADH7, ALDH7A1, AWAT1, CD1D, CPT1B, CPT1C, CYP2U1, CYP4F2, DECR1, DECR2, GCDH, HAO2, HSD17B12, HSPH1, IDH3G, LDHA, LTA4H, MAOA, MIF, NCAPH2, NTHL1, PSME1, PTGES, RDH11, RDH16, RETSAT, S100A10, SLC22A5, SUCLG1, SUCLG2, THRSP
Column: DataSheet_1.docx-0-Symbol_1
Caption: genes with three ccRCC cohorts, and finally obtained 291 genes for follow-up studies ( **Supplementary Figure 1**)  Click here for additional data file

Genes (37): ACADL, ACADM, ACADS, ACADSB, ALOX15B, AUH, CBR1, CD36, CROT, CYP1A1, CYP1A2, CYP2C8, CYP2C9, CYP4F3, CYP4F8, ELOVL1, ELOVL2, ELOVL3, ELOVL4, ELOVL5, ELOVL6, ELOVL7, FASN, HCCS, HSD17B11, MCAT, MCEE, METAP1, MIX23, PPT1, PPT2, PRDX6, PRKAG2, PTPRG, TECR, TP53INP2, VNN1
Column: DataSheet_1.docx-0-Symbol_2
Caption: genes with three ccRCC cohorts, and finally obtained 291 genes for follow-up studies ( **Supplementary Figure 1**)  Click here for additional data file

Genes (36): ACSBG1, ACSBG2, ADH1A, ADH1B, ADH1C, ALOX12B, ALOX5, AOC3, CBR3, CBR4, D2HGDH, DLD, DLST, ECHS1, FH, HADHA, HADHB, HSD17B3, HSD17B4, HSD17B7, HSD17B8, LTC4S, MDH1, MGLL, MID1IP1, ODC1, OLAH, PPARA, PPARD, PTGR1, PTGR2, PTGS1, PTGS2, PTS, RXRA, UGDH
Column: DataSheet_1.docx-0-Symbol_3
Caption: genes with three ccRCC cohorts, and finally obtained 291 genes for follow-up studies ( **Supplementary Figure 1**)  Click here for additional data file

Genes (36): AADAT, ACAA1, ACAA2, ACOT11, ACOT12, AKR1C3, APEX1, BPHL, CPOX, CRAT, CYP4B1, CYP8B1, FABP1, FABP2, FADS1, FADS2, FMO1, G0S2, GAD2, HADH, HPGDS, MDH2, NBN, NDUFAB1, NUDT19, NUDT7, PCBD1, PECR, PHYH, PTGES2, PTGES3, SCD5, SDHA, SDHC, SDHD, UROD
Column: DataSheet_1.docx-0-Symbol_4
Caption: genes with three ccRCC cohorts, and finally obtained 291 genes for follow-up studies ( **Supplementary Figure 1**)  Click here for additional data file

Genes (35): ACACA, ACACB, ACAT1, ACAT2, ACBD5, ACBD6, ACLY, ADIPOR2, ALDH3A1, ALDH3A2, ALOX12, ALOX15, CYP2C19, CYP2J2, CYP4F22, DPEP1, DPEP2, ERP29, GAPDHS, GGT5, GPD1, GPD2, GSTZ1, HACL1, HSD17B10, IDI1, MAPKAPK2, MORC2, PDHA1, SLC25A20, SLC27A2, SLC27A3, SMS, THEM4, THEM5
Column: DataSheet_1.docx-0-Symbol_5
Caption: genes with three ccRCC cohorts, and finally obtained 291 genes for follow-up studies ( **Supplementary Figure 1**)  Click here for additional data file

Genes (36): ACADVL, ACBD4, ACO2, ACOXL, ACSF2, ACSF3, ACSS1, ALAD, ALDH2, AMACR, BMPR1B, CA2, CA4, CA6, CPT2, CRYZ, CYP4A22, CYP4F11, DBI, DHCR24, EPHX1, EPHX2, GRHPR, HMGCS2, IDH1, IDH3B, ME1, OSTC, PCTP, REEP6, SERINC1, SLC25A1, SUCLA2, TBXAS1, TECRL, UROS
Column: DataSheet_1.docx-0-Symbol_6
Caption: genes with three ccRCC cohorts, and finally obtained 291 genes for follow-up studies ( **Supplementary Figure 1**)  Click here for additional data file

Genes (36): ABCD1, ACOX1, ACOX2, ACOX3, ADSL, ALDH1A1, ALDH9A1, ALOXE3, BCKDHB, BLVRA, CYP4A11, EHHADH, ETFDH, FAAH2, GPX1, GPX2, GPX4, HIBCH, HMGCL, HMGCS1, HPGD, HSDL2, HSP90AA1, INMT, PCCA, PCCB, PLA2G4A, PON1, PON2, PON3, PRKAA2, PTGIS, RAP1GDS1, SCD, SLC25A17, YWHAH
Column: DataSheet_1.docx-0-Symbol_7
Caption: genes with three ccRCC cohorts, and finally obtained 291 genes for follow-up studies ( **Supplementary Figure 1**)  Click here for additional data file

Paper: PMC9780486
